Paper: PMC10764456
Gene lists read by software from the paper's tables and supplementary files (Rummagene). Names were converted to human gene symbols, whatever the organism studied; row order is not kept.

Column: fneur-14-1320954.nxml--Gene
Caption: TFAP2A, STMN1, DDIT3, MYCN, ELAVL1, JUN, DUSP1, MIB1, PSAT1, LCE2C, and MIR27A (Figure 5A; **Table 3**)  Details of 13 ferroptosis-related genesDDIT3DRD5DUSP1ELAVL1JUNLCE2CMIB1MIR27AMYCNPSAT1STMN1TFAP2ATSC22D3
Genes (12): LCE2C DUSP1 PSAT1 TFAP2A DDIT3 MYCN JUN ELAVL1 STMN1 DRD5 TSC22D3 MIB1
